Paper: PMC3274513
Source: Rummagene, which extracts columns of genes from supplementary tables. Genes are given as human symbols even where the study used another organism, and not in the table's order.

Column: pone.0025431.s005.xlsx-TableS5-Unnamed_2
Caption: Selected results from the 27 published meta-analyses are summarized in Tables S4, **S5**  Meta-analyses of cohort studies related to infectious diseases, 2001–2010. (XLSX)  Click here for additional data file
Genes (8): SERPINE1, CCR5, TNF, IL1B, CCR2, MBL2, IL1RN, IL6

Column: pone.0025431.s001.xlsx-TableS1-Table_S1_List_of_genes_comprising_each_gene_category
Caption: the textbook Genetic Susceptibility to Infectious Diseases to classify genes into functional categories (see **Table S1**)  List of genes by category. Gene categories based on Kaslow, et al., 2008.(XLSX)  Click here for additional data file
Genes (59): IL21, IL13RA1, TGFB1, IL24, IL1B, IL2, IL12A, IL1RAP, IL17RA, IL5RA, IL2RG, IL3RA, IL15, IL7R, IL16, IL9, IL27RA, IL10RA, IL23R, CXCR2, IL19, IL5, IL20, IL12RB2, IL12B, IFNG, IL11, IL17A, IL2RB, IL3, MX1, IL2RA, IFNGR1, IL9R, IL22, IL7, IL1R1, IFNGR2, IL1A, IL1RN, IL1R2, IL6R, IL17F, IL13RA2, IFNAR1, IL4R, IL18R1, IL12RB1, IL27, IL18, IL4, IL6, IRF1, IL13, IL10RB, IL26, IL15RA, IL33R, IL10

Column: pone.0025431.s001.xlsx-TableS1-Unnamed_1
Genes (11): HLA-DPB1, HLA-DQA1, HLA-DRB4, HLA-DQB1, HLA-DRB5, HLA-DPA1, HLA-DRB3, HLA-DRB1, HLA-DMB, HLA-DMA, HLA-DRA

Column: pone.0025431.s001.xlsx-TableS1-Unnamed_2
Genes (46): CCL18, CCL26, CCL3, CX3CL1, CCL2, CCR1, CXCL8, CXCL10, CCL25, CCR2, CXCL5, CCL27, CCL16, CCR3, CXCL6, CCL22, CXCL9, CCL8, CX3CR1, CCR5, CXCL13, CCL3L1, CCL15, CXCL16, CCL13, CXCL12, CCL11, CCL7, CCL17, CCL28, CCR6, CCL4, CCL4L1, CCL24, CCL5, CXCR4, CXCL14, CCL23, CXCL1, CXCL2, CXCR3, CXCL3, CCL19, CXCR6, CCL14, CCL1

Column: pone.0025431.s001.xlsx-TableS1-Unnamed_3
Genes (7): TNFRSF1A, FAS, TNFRSF1B, LTB, TNF, LST1, LTA

Column: pone.0025431.s001.xlsx-TableS1-Unnamed_4
Genes (5): HLA-G, HLA-E, HLA-C, HLA-B, HLA-A

Column: pone.0025431.s001.xlsx-TableS1-Unnamed_5
Genes (11): TLR9, TLR6, TLR10, TLR1, TLR3, TLR5, TLR2, CD14, TLR4, TLR8, TLR7

Column: pone.0025431.s001.xlsx-TableS1-Unnamed_6
Genes (5): MBL2, MASP2, C5, MASP1, C3

Column: pone.0025431.s001.xlsx-TableS1-Unnamed_7
Genes (6): FCGR2B, FCGR1A, FCGR2A, FCRL3, FCGR3B, FCGR3A

Column: pone.0025431.s001.xlsx-TableS1-Unnamed_8
Genes (14): KIR3DL2, KIR2DL2, KIR2DS3, KIR2DL5A, KIR3DS1, KIR2DL1, KIR2DS5, KIR2DS2, KIR3DL1, KIR3DL3, KIR2DL4, KIR2DS4, KIR2DS1, KIR2DL3

Column: pone.0025431.s001.xlsx-TableS1-Unnamed_10
Genes (7): SLC4A1, GYPB, ACKR1, HP, G6PD, HBA1, HBB

Column: pone.0025431.s006.xlsx-TableS6-Unnamed_2
Caption: for protective effects. Of the five meta-analyses related to pharmacogenomics, three included clinical trials (**Table S6**)  Meta-analyses of pharmacogenomics studies related to infectious diseases, 2001–2010. (XLSX)  Click here for additional data file
Genes (5): NAT2, GSTT1, CYP2E1, GSTM1, CYP2C19

Column: pone.0025431.s004.xlsx-TableS4-Unnamed_2
Caption: Selected results from the 27 published meta-analyses are summarized in **Tables S4**  Meta-analyses of case-control studies related to infectious diseases, 2001–2010. (XLSX)  Click here for additional data file
Genes (17): IL1RN, VDR, ACE, TLR2, HLA-DQB1, GNAS, TLR4, HLA-DRB1, MBL2, CCR2, SLC11A1, IL10, TNF, CXCL8, CCR5, IFNG, IL1B

Column: pone.0025431.s003.xlsx-TableS3-Unnamed_1
Caption: of these genes appeared in more than 200 gene-disease association studies (Tables S2 and **S3**)  Number of associations for genes studied at least 50 times, by gene and gene category, 2001–2010. Gene categories based on Kaslow, et al., 2008.(XLSX)  Click here for additional data file
Genes (33): IL1B, IL6, HLA-A, TLR2, HFE, VDR, GSTM1, SLC11A1, MBL2, HLA-DQA1, IL12B, CXCL8, TGFB1, ABCB1, HLA-DQB1, CCR2, TLR4, LTA, HLA-B, IL10, CCR5, TNF, IL1A, TP53, HLA-DRB1, CYP2C19, HLA-C, CD14, CXCL12, IL1RN, IL4, FCGR2A, IFNG
